Paper: PMC4261072
Source: Rummagene, which extracts columns of genes from supplementary tables. Genes are given as human symbols even where the study used another organism, and not in the table's order.

Column: 12263_2014_448_MOESM1_ESM.docx-0-Gene
Caption: Supplementary material 1 (DOCX 46 kb)
Genes (36): RAD23B, XRCC1, FABP2, NQO1, GSTM1, XPA, CYP1B1, ERCC5, APEX1, ADIPOQ, OGG1, LDLRAP1, CYP2C9, GSTP1, NAT1, APC, ERCC1, MSH2, CYP1A2, CAPN10, NAT2, UGT1A1, MLH1, GSTT1, GSTM2, EPHX1, CYP2E1, XPC, CYP1A1, UGT1A9, UGT1A7, UCP2, SULT1A1, ERCC4, XRCC3, ERCC2
